Paper: PMC9314400 (part 11 of 19)
Source: Rummagene, which extracts columns of genes from supplementary tables. Genes are given as human symbols even where the study used another organism, and not in the table's order.

Column: 41467_2022_31950_MOESM7_ESM.xlsx-PC_non-DM_DEGs-Unnamed_0
Caption: Supplementary Dataset 4
Genes (576): A2M, ABTB1, ACTB, ACTN4, ADAMTS1, ADAMTS4, ADAMTS5, ADIRF, ADISSP, AEBP1, AGT, AHNAK, AKAP13, AKIRIN1, ALDH2, ALDOA, ALKAL2, ANGPT4, ANGPTL4, ANXA1, ANXA2, AP2M1, AP3S1, APOC1, APOD, APOE, APOLD1, APRT, ARHGAP29, ARHGAP42, ARHGAP6, ARHGDIB, ARID5B, ARLN, ARPC5, ASAP1, ATF2, ATF3, ATP5F1B, ATP5F1E, ATP5MC1, ATP5MC2, ATP5MJ, B2M, B3GNT2, BAZ2B, BCAM, BCL6, BDP1, BEX4, BMP2, BMP5, BST2, BTG1, BTG2, BZW1, C11orf96, C12orf57, C1QBP, C1QTNF1, CADM1, CALD1, CAMK2N1, CASQ2, CAT, CAV1, CAV2, CAVIN3, CBFA2T3, CCDC102B, CCDC3, CCDC71L, CCDC80, CCL2, CCL8, CCN1, CCN2, CCND1, CCND2, CCNG2, CCZ1, CD151, CD44, CD46, CD63, CD74, CD81, CD9, CDC42EP4, CDK12, CDKN1A, CEBPB, CEBPD, CEBPZ, CEP126, CEP290, CEP57, CFD, CFH, CHD9, CHN1, CLIC4, CLK1, CLSTN2, CLU, CMTM6, COL18A1, COL3A1, COL4A1, COMMD6, COPRS, COX4I2, COX6A1, COXFA4L2, CPE, CPM, CRISPLD2, CRLF1, CRYAB, CSGALNACT1, CSNK1A1, CSRNP1, CSRP2, CTDSP1, CYP1B1, DAAM1, DARS1, DCN, DDIT3, DDIT4, DDX21, DEPP1, DES, DGKZ, DIMT1, DIPK1C, DLC1, DNAJA1, DNAJB4, DPT, DSTN, ECRG4, EEA1, EEF1B2, EEF1D, EFHD1, EGFLAM, EGR1, EIF1, EIF1AX, EIF1B, EIF2AK2, EIF3D, EMP1, EMX2, ENDOD1, ENTPD2, EPAS1, EPHX1, EPS8, EPS8L1, ESAM, EZR, FABP4, FAM107A, FAM110A, FBXO32, FHL5, FILIP1, FILIP1L, FKBP5, FNDC3B, FOSL2, FOXC1, FOXO3, FRMD3, FRZB, FXYD6, GABARAPL2, GADD45A, GADD45G, GATAD1, GCC2, GDI1, GJA4, GJC1, GLUL, GNAI2, GOLGA4, GOLGA8B, GOLGB1, GPER1, GPM6B, GPRC5C, GPX3, H1-10, H3-3B, HBA2, HBB, HES4, HEXIM1, HGF, HIF1A, HIGD1B, HLA-A, HLA-DPA1, HLA-DRA, HMCN2, HMGN2, HNRNPA0, HNRNPC, HNRNPDL, HNRNPU, HSD17B11, HSPA8, ID2, ID3, IER2, IER5L, IFI27, IFIT2, IGF1, IGFBP2, IGFBP3, IGFBP5, IGFBP7, IGSF21, IRF1, IRF2BP2, ISYNA1, ITGB1, ITIH5, ITM2B, JADE1, JAG1, JMJD1C, JUN, JUNB, JUND, KIF5B, KLF2, KLF6, KLF9, KLHL23, KRR1, LAMB2, LDB3, LGALS3, LHFPL6, LIFR, LMO3, LMOD1, LPL, LRP1, LRRFIP1, LSP1, LTBP4, MAFB, MAFF, MANF, MAP1LC3B, MAPK10, MARCKS, MASP1, MCL1, MCM7, MDK, MEF2C, MFGE8, MGLL, MIER1, MINDY2, MLH3, MOCS1, MRPS26, MT-ATP6, MT-CO1, MT-CO2, MT-CO3, MT-CYB, MT-ND1, MT-ND2, MT-ND3, MT-ND4, MT-ND4L, MT-ND5, MT1A, MT1E, MT1M, MT1X, MT2A, MTHFD2, MTREX, MXI1, MYADM, MYC, MYL9, MYLK, MYO1B, MYOC, MYOF, N4BP2L1, NACA, NAMPT, NAPA, NCK2, NCOA7, NDRG1, NDUFB1, NET1, NEXN, NFE2L2, NFIB, NFIL3, NFKBIA, NHERF2, NHP2, NIN, NIT2, NKAPD1, NLRP1, NME4, NNMT, NOP53, NPNT, NR2F2, NR4A1, NR4A2, NREP, NRGN, NSD1, NSD3, NUDT4, OAF, OAT, OAZ2, ODC1, OSR2, OTUB1, PABPC1, PALLD, PBXIP1, PCBP1, PCM1, PCMTD1, PDGFRB, PDK4, PDLIM5, PER1, PFDN5, PGF, PGM5, PHLDA1, PI15, PICALM, PIGP, PIP5K1B, PKIG, PLA2G2A, PLA2G5, PLCE1, PLCL1, PLN, PLPP3, PLXDC1, PMEPA1, PMP22, PNRC1, PPDPF, PPP1CB, PPP1CC, PPP1R12A, PPP1R12B, PPP1R14A, PPP1R14B, PRP4K, PRPH, PSMB3, PSMB9, PSME2, PTEN, PTGDS, PTGER3, PTN, PTP4A3, PUM3, RAB1A, RAB31, RAB34, RAB5A, RARRES2, RASD1, RASD2, RASL11A, RASL12, RBBP6, RBM3, RBMX, RCSD1, RERG, RERGL, RGCC, RGS16, RGS3, RGS5, RHOB, RHOBTB3, RHOQ, RIF1, RNF24, RNPC3, ROCK1, ROCK2, RPL10, RPL10A, RPL11, RPL12, RPL13, RPL14, RPL15, RPL17, RPL18, RPL18A, RPL19, RPL21, RPL22, RPL23A, RPL26, RPL27, RPL27A, RPL28, RPL3, RPL30, RPL32, RPL34, RPL35, RPL35A, RPL36, RPL36A, RPL36AL, RPL37, RPL37A, RPL39, RPL5, RPL7A, RPL9, RPLP0, RPLP1, RPLP2, RPS10, RPS11, RPS12, RPS13, RPS14, RPS15A, RPS16, RPS18, RPS19, RPS21, RPS23, RPS24, RPS26, RPS27, RPS27A, RPS29, RPS3A, RPS4X, RPS4Y1, RPS6, RPS9, RPSA, S100A10, S100A11, S100A13, S100A4, S100A6, S1PR3, SARAF, SAT1, SAV1, SCD5, SCML1, SCN1B, SEC11A, SELENBP1, SERINC1, SERPINI1, SERTAD1, SESN1, SFPQ, SLC12A2, SLC25A25, SLC38A2, SLC40A1, SLC7A2, SLITRK4, SMCHD1, SMIM3, SMOC1, SMTN, SNAI2, SNRPD2, SOCS3, SOD2, SORBS2, SOX4, SP3, SPARC, SPARCL1, SPATS2L, SPON2, SPPL2A, SPRY2, SPRYD3, SRSF7, SSTR2, ST6GALNAC6, STOM, SULF2, TAX1BP1, TBX2, TCEA1, TCF15, TCF4, TECR, TENT5A, TFPI, TGFBI, TIMP2, TIMP3, TIPARP, TJP1, TLE1, TM4SF1, TMEM100, TMEM176A, TMEM176B, TMEM18, TMEM38B, TMEM47, TMSB10, TOMM7, TOPORS, TPD52L1, TPM1, TPM2, TPT1, TSC22D1, TSC22D3, TSPAN3, TTYH1, TUBA1A, TUBA1C, TUBB4B, TUT4, TXNIP, UBA2, UBA52, UBALD2, UBE2D3, UBE2H, UPF3A, UVRAG, VAMP2, VCL, VMP1, VWF, WBP4, WNT6, ZBED6, ZBTB16, ZFAND5, ZFP36, ZFP36L1, ZFR, ZNF580

Column: 41467_2022_31950_MOESM7_ESM.xlsx-SMC_DMED_DEGs-Unnamed_0
Caption: Supplementary Dataset 4
Genes (666): ABCC9, ACAN, ACTA2, ACTB, ACTC1, ACTG2, ACTN1, ACVRL1, ADAMTS1, ADD3, ADIRF, ADISSP, ADRA2A, ADRA2C, AKAP12, AKR1C1, ALDH1A1, ALDH2, ALKAL2, AMD1, ANGPT2, ANGPTL1, ANGPTL4, ANXA2, AOC3, APOC1, APOD, APOE, AQP1, AR, ARGLU1, ARHGAP10, ARHGAP29, ARID5A, ARID5B, ARL4D, ATF3, ATP1B3, ATP5F1B, ATP5F1C, ATP5MC3, ATP5PB, ATP5PF, AURKAIP1, AVPR1A, B2M, BAG3, BCL6, BDH2, BGN, BHLHE40, BTC, BTG2, C11orf96, C12orf57, C1QTNF1, C1R, C1S, C1orf54, C3, CA3, CABIN1, CALM1, CALM3, CALU, CAMK2G, CAP1, CAP2, CAVIN2, CCDC3, CCDC71L, CCDC80, CCDC85B, CCL2, CCN1, CCN2, CCND1, CCND2, CCNL1, CD151, CD44, CD74, CDC42, CDC42EP3, CDK2AP1, CDKN1A, CDKN1C, CEBPB, CEBPD, CETN2, CFD, CFH, CFL2, CHCHD10, CHD9, CHRDL2, CIB2, CIRBP, CISD1, CITED2, CKB, CLIC4, CLIP1, CLSTN2, CNN1, CNPY2, CNST, CNTNAP2, COL14A1, COL1A1, COL1A2, COL21A1, COL3A1, COL4A1, COL4A2, COL6A1, COL6A3, COMMD6, COMP, COX20, COX5A, COX5B, COX6C, COX7B, COX8A, COXFA4, CPE, CPED1, CPM, CPXM2, CREM, CRIP1, CRISPLD2, CRLF1, CRTAP, CRYAB, CSGALNACT1, CSNK1A1, CSPG4, CSRNP1, CSRP1, CST3, CTSK, CTXN1, CXCL12, CXXC5, CYBA, CYBRD1, CYCS, DCN, DDIT3, DDX17, DDX5, DEPP1, DES, DHRS3, DKK3, DLX5, DLX6, DNAJA1, DNAJB1, DNAJB4, DPT, DPYSL2, DPYSL3, DSTN, DUSP1, DUSP3, DYNLL1, DYNLT1, EBF1, EDNRA, EEF1D, EFEMP1, EGR1, EGR3, EID1, EIF1, EIF1AY, EIF3F, EIF4B, EIF4G2, EIF5B, ELOC, EMD, EMILIN1, EMP2, EMP3, EPB41L2, EPHX1, ERAP2, ESYT2, ETFB, FAM133B, FAU, FBLN1, FBLN5, FBN1, FERMT2, FGF7, FGFR1, FGL2, FILIP1, FILIP1L, FKBP5, FLNA, FLNC, FMOD, FNBP1, FOS, FOSB, FOSL2, FOXC1, FOXP1, FRMD6, FSTL1, FTL, FXYD5, FXYD6, FZD3, GADD45A, GADD45B, GAPDH, GEM, GGT5, GLUL, GNG7, GPNMB, GSN, GUK1, H1-10, HACD1, HADHB, HBA2, HBB, HES1, HES4, HIF3A, HLA-A, HLA-B, HLA-C, HLA-DRA, HSD17B6, HSP90AA1, HSPA1A, HSPA1B, HSPA8, HSPB1, HSPB2, HSPB8, HSPD1, HSPE1, HSPG2, HSPH1, ID1, ID2, ID3, IDH2, IER2, IER3, IER5, IER5L, IFI16, IFI27L2, IFITM2, IFITM3, IFRD1, IGF1, IGFBP2, IGFBP3, IGFBP5, IGFBP6, IL1R1, IL32, IL6, ILK, IMPDH2, IRAG1, IRF1, ISL1, ISOC2, ITGB1, ITIH5, ITM2C, ITPR1, JUN, JUNB, JUND, KCNA5, KCNAB1, KCNH2, KCNMA1, KCNMB1, KCTD12, KIF5B, KLF10, KLF2, KLF4, KLF9, KRTCAP2, LBH, LDLR, LGALS1, LGALS3BP, LGI4, LHFPL6, LIMA1, LIMS2, LMNA, LPP, LRP1, LRRFIP1, LSP1, LTBP2, LTBP3, LTBP4, LUC7L3, LUM, LY6E, MAF, MAFB, MAFF, MAGED2, MAML2, MAOB, MAP1LC3B, MAPRE1, MAT2A, MCAM, MCL1, MDH1, MDK, METRN, MFAP4, MGLL, MGP, MGST1, MIDN, MMP2, MPC1, MRGPRF, MSRB3, MT-ATP6, MT-CO3, MT-CYB, MT-ND1, MT-ND2, MT-ND3, MT-ND4, MT-ND4L, MT-ND5, MT1A, MT1E, MT1M, MT1X, MT2A, MTPN, MXRA7, MXRA8, MYADM, MYC, MYH11, MYL11, MYL6, MYL9, MYLK, MYO1C, MYOC, N4BP2L2, NAMPT, NBL1, NCAM1, NCS1, NDRG1, NDRG2, NDUFA11, NDUFA13, NDUFA5, NDUFAB1, NDUFB1, NDUFB10, NDUFB2, NDUFB8, NDUFS5, NDUFV2, NES, NET1, NEURL1B, NEXN, NFIB, NFIL3, NFKBIA, NFKBIZ, NHLRC3, NIBAN1, NKTR, NME4, NNMT, NOP53, NOTCH3, NPC2, NPNT, NR2F2, NR4A1, NR4A2, NR4A3, NRP1, NTRK2, NXN, ODC1, OSR1, OSR2, P2RX1, PALLD, PARP1, PBXIP1, PCBD1, PCDH7, PCOLCE, PCOLCE2, PCP4, PCP4L1, PCSK1N, PDGFRA, PDGFRB, PDGFRL, PDK4, PDLIM3, PDLIM5, PDLIM7, PER2, PER3, PFKP, PFN1, PGAM2, PGM5, PGRMC1, PHACTR2, PHF14, PHF3, PHIP, PHLDA1, PHLDB1, PHPT1, PLAC9, PLCG2, PLCL1, PLEKHA3, PLEKHO1, PLN, PLTP, PLXND1, PMEPA1, PMP22, PNCK, PNISR, PNN, PNRC1, PNRC2, PODN, POPDC2, PPDPFL, PPP1R12A, PPP1R12B, PPP1R12C, PPP1R14A, PPP1R14B, PPP1R15A, PPP1R1A, PRKCB, PROCR, PRSS23, PRUNE2, PSMA2, PSME1, PTGDS, PTGIS, PTMA, PTP4A3, PTTG1IP, PYGB, RACK1, RAMP1, RAMP2, RAP1A, RARRES1, RASL11A, RASL12, RBFOX3, RBMS3, RCN3, RGCC, RGS16, RGS2, RGS5, RHEB, RHOB, RHOBTB3, RND3, ROCK1, RPL10, RPL11, RPL12, RPL13A, RPL14, RPL17, RPL18, RPL18A, RPL22, RPL23, RPL26, RPL27A, RPL28, RPL30, RPL31, RPL32, RPL34, RPL35, RPL35A, RPL36, RPL36A, RPL36AL, RPL37, RPL37A, RPL38, RPL39, RPL41, RPLP0, RPS10, RPS12, RPS13, RPS15, RPS15A, RPS17, RPS19, RPS20, RPS21, RPS23, RPS24, RPS26, RPS27, RPS27A, RPS28, RPS29, RPS3A, RPS4X, RPS8, RPS9, RPSA, RRAD, RRAS, RSL1D1, S100A10, S100A13, S100A4, S100A6, SACK1D, SAT1, SBDS, SBSPON, SCRG1, SELENOK, SELENOM, SELENOP, SELENOW, SERPING1, SERTAD1, SF1, SFRP1, SFRP2, SGCA, SH3BGR, SH3GLB1, SHPRH, SIRAL2, SIX2, SLC25A25, SLC25A4, SLC25A5, SLC2A3, SLC38A1, SLC38A2, SLC40A1, SLC8A1, SLMAP, SLPI, SMTN, SNCG, SOCS3, SORBS1, SORBS2, SPON2, SRGN, SSPN, STAT3, STEAP4, SULF1, SVIL, SYNE2, SYNM, SYNPO2, TACC1, TAGLN, TAGLN2, TCEAL2, TCF4, TFPI, TGFB1I1, TGM2, THBS1, THY1, TIMM10, TIMP3, TINAGL1, TIPARP, TLN1, TMEM158, TMEM165, TMEM176A, TMEM35A, TMSB10, TMSB4X, TNFRSF12A, TNS1, TNS2, TNXB, TOB1, TOMM7, TOP1, TP53INP2, TPM1, TPM2, TRDN, TRIM56, TRIP6, TSC22D3, TSPAN2, TUBA1A, TUBB2A, TUBB4B, TUBB6, TXN, UAP1, UBE2S, UBE2V2, UQCRC1, VAPA, VCAN, VCL, VWA1, VWF, WDR1, WFDC1, WFDC2, XAF1, YBX3, YPEL5, YWHAG, YWHAH, YWHAZ, ZEB2, ZFHX4, ZFP36, ZFP36L1, ZFP36L2, ZNF331

Column: 41467_2022_31950_MOESM7_ESM.xlsx-SMC_non-DM_DEGs-Unnamed_0
Caption: Supplementary Dataset 4
Genes (647): A2M, ABCC9, ACADVL, ACAN, ACSL3, ACTA2, ACTB, ACTC1, ACTN1, ACTN4, ADI1, ADIRF, ADRA2A, AHNAK, AIF1L, AK1, AKAP1, AKAP13, AKAP6, ALDH1A1, ALDH2, AMIGO2, ANGPT1, ANGPT2, ANGPTL1, ANTXR2, ANXA2, ANXA4, APOD, APOE, APOL6, AR, ARHGAP20, ARID5A, ARID5B, ARPC2, ARPC5, ATF3, ATP5PF, ATP6AP2, ATPAF1, AVPR1A, B2M, BCAM, BCL6, BGN, BIN1, BLVRB, BOC, BST2, BTG2, C12orf57, C12orf75, C1QTNF1, C1QTNF7, C1R, C1RL, C1S, C3, CA3, CAB39L, CALD1, CALM2, CALM3, CAMK2G, CAMTA1, CAP2, CARHSP1, CASQ2, CAV1, CAV2, CAVIN2, CCDC3, CCDC71L, CCDC80, CCN1, CCN2, CCND1, CCND2, CCNL1, CD151, CD34, CD44, CD46, CD63, CD74, CD81, CD82, CDC42EP3, CDK2AP2, CDKN1A, CEBPD, CFD, CFH, CITED2, CKB, CKMT2, CLIC4, CLIC5, CLMN, CLSTN2, CLTB, CLU, CNN1, CNN3, CNTFR, COL14A1, COL18A1, COL1A1, COL1A2, COL23A1, COL3A1, COL4A1, COL6A1, COL6A3, COMMD6, COMP, COX6C, COXFA4L2, CPE, CPED1, CPM, CPNE2, CPNE3, CPQ, CRELD1, CRIM1, CRIP1, CRIP2, CRTAP, CRYAB, CSAD, CSDC2, CSGALNACT1, CSNK1A1, CSPG4, CSRP1, CSRP2, CXCL12, CXXC5, CYB5A, CYBA, CYBRD1, CYP1B1, CYTIP, DAAM1, DBI, DCN, DDIT4, DEMA1, DENND2B, DES, DGKG, DGKH, DHRS7, DKK3, DLX5, DMPK, DMTN, DNAJB4, DPT, DSTN, DUSP1, DYNLT1, ECRG4, EDIL3, EEF1B2, EEF1D, EFEMP1, EFHD1, EGFLAM, EIF4H, EMP1, EMP2, EMP3, ENDOD1, ENTPD1, EPAS1, EPHA3, EPHX1, EPS8, ESAM, ETS2, EYA1, F10, FABP3, FAM107B, FAM114A1, FAM162B, FARP1, FAU, FBL, FBLN1, FBXO32, FCHSD2, FDFT1, FGF7, FGL2, FHL5, FIBIN, FILIP1, FILIP1L, FKBP4, FKBP5, FLNA, FMOD, FOS, FOSB, FOXC1, FOXC2, FRMD4B, FRY, FRZB, FTL, GADD45A, GADD45B, GADD45G, GATD3, GGT5, GJA4, GLUL, GNA11, GNAS, GOLGA8B, GPNMB, GPRC5C, GPX3, GSN, GUCY1A1, H4C3, HACD4, HBA2, HBB, HEXIM1, HGF, HIGD1A, HLA-A, HLA-B, HLA-C, HLA-DRA, HLA-E, HMCN2, HRC, HSD17B6, HSDL2, HSPA1A, HSPA5, HSPB1, HSPB6, HSPG2, ID1, ID2, ID4, IER2, IER5L, IFI16, IFITM3, IGFBP2, IGFBP3, IGFBP4, IGFBP5, IGFBP7, IGSF8, IL11RA, IL32, ILK, INTS6, IRAG1, IRF2BP2, IRS2, ITGB1, ITIH3, ITIH5, ITM2B, JADE1, JAG1, JUN, JUNB, KCNA5, KCNAB1, KCNMB1, KCTD12, KLF6, KLF9, KLHL23, LAMA4, LAYN, LBH, LDB3, LDOC1, LGALS1, LGALS3, LINGO1, LOXL1, LRP1, LRRC17, LRRFIP1, LRRFIP2, LSP1, LTBP1, LTBP4, LUM, MAF, MAF1, MAFB, MAGED2, MAMDC2, MAN1A1, MAN1C1, MAOB, MAP1B, MARCKS, MCAM, MCL1, MEF2C, MFAP5, MFGE8, MGLL, MGP, MGST2, MIF, MINDY2, MLLT3, MMP2, MMP24OS, MPDZ, MRAP2, MRC2, MRPS6, MSRB3, MT-ATP6, MT-CO2, MT-CO3, MT-CYB, MT-ND1, MT-ND2, MT-ND3, MT-ND4, MT1A, MT1E, MT1M, MT1X, MT2A, MTHFD2, MXI1, MXRA8, MYH11, MYH9, MYL9, MYO1D, MYOC, MYOM2, MYOZ1, NACA, NAP1L1, NBEAL1, NDUFV2, NET1, NEXN, NFASC, NFIC, NFIX, NFKBIA, NIBAN1, NINJ1, NME4, NMRK2, NOP53, NPTN, NPY1R, NR3C1, NR4A1, NRGN, NRTN, NTN4, NUDT4, OLFML2A, OSR1, OSR2, OSTN, PALLD, PBXIP1, PCBD1, PCBP2, PCDH7, PCOLCE, PCOLCE2, PDCL3, PDE4C, PDK4, PDLIM1, PDLIM3, PDLIM4, PDLIM5, PFDN5, PGAM2, PGM5, PHGDH, PHLDA2, PINK1, PIP5K1B, PKIG, PKM, PLAAT4, PLCE1, PLN, PLPP1, PLPP3, PLS3, PLTP, PNMA1, PNRC1, PODN, POLE4, PPFIBP1, PPP1CB, PPP1R12A, PPP1R12B, PPP1R14A, PPP1R14B, PPP1R15A, PPP1R3C, PPP2R2B, PPP3CA, PRKAR2B, PROCR, PRPH, PRRX2, PSAP, PSMB9, PTEN, PTGDS, PTK2, PTN, PTP4A3, RAB13, RACK1, RALY, RAMP1, RANBP3L, RARRES2, RASL11A, RASL12, RBM3, RBPMS2, RCAN2, RCN1, RERG, RERGL, RGCC, RGS5, RGS7BP, RHEB, RILPL2, ROCK1, RORB, RPL10, RPL10A, RPL11, RPL12, RPL13, RPL13A, RPL14, RPL15, RPL18, RPL18A, RPL19, RPL21, RPL22, RPL23A, RPL24, RPL26, RPL27, RPL27A, RPL28, RPL29, RPL3, RPL30, RPL32, RPL34, RPL35, RPL35A, RPL36, RPL36A, RPL36AL, RPL37, RPL37A, RPL38, RPL39, RPL41, RPL5, RPL7A, RPL9, RPLP0, RPLP1, RPLP2, RPS10, RPS11, RPS12, RPS13, RPS14, RPS15, RPS15A, RPS16, RPS18, RPS19, RPS21, RPS23, RPS24, RPS25, RPS26, RPS27, RPS27A, RPS28, RPS29, RPS3, RPS3A, RPS4X, RPS5, RPS6, RPS7, RPS8, RPS9, RPSA, RRAGA, RRBP1, RSL1D1, RTN1, S100A10, S100A13, S100A4, S100A6, SASH1, SAT1, SCARA3, SCRG1, SELENBP1, SELENOP, SELENOW, SERBP1, SERPINI1, SESN3, SF1, SH3BGR, SH3BGRL, SH3PXD2A, SIRAL2, SKAP2, SLC12A2, SLC25A4, SLC25A6, SLC38A1, SLC38A2, SLC4A7, SLC5A3, SLC7A2, SLIT3, SLMAP, SLX9, SMTN, SNCG, SOD3, SORBS1, SORBS2, SORL1, SORT1, SOST, SPARCL1, SPON2, SPTBN1, SRSF7, SRSF8, ST6GALNAC6, STARD4, STEAP4, SUSD2, SUSD5, SYNE2, SYNM, SYPL1, SYT1, TAGLN, TAGLN2, TBC1D1, TBX2, TCEAL1, TCEAL3, TCEAL4, TCF7L2, TGM2, THY1, TIPARP, TJP2, TLE5, TLN1, TMEM176A, TMEM176B, TMEM181, TMEM204, TMEM38B, TMEM54, TMEM59L, TMSB10, TMSB4X, TMTC1, TNC, TNXB, TOB2, TOMM7, TPD52L1, TPM1, TPM2, TPPP3, TPT1, TRAPPC1, TRDN, TSC22D1, TSC22D3, TSPAN18, TSPAN3, TSPAN4, TUBA1A, TUBA1C, TXNIP, UBA2, UBA52, UBC, UBE2B, UBE2H, VAMP5, VCAN, VIM, VWF, WFDC1, WFDC2, WSB1, WTIP, YPEL3, ZBTB16, ZCCHC24, ZEB2, ZFAND5, ZFHX3, ZFHX4, ZFP36, ZFP36L2, ZNF385D

Column: 41467_2022_31950_MOESM7_ESM.xlsx-T_DMED_DEGs-Unnamed_0; 41467_2022_31950_MOESM8_ESM.xlsx-T_DMED_DEGs-Unnamed_0
Caption: Supplementary Dataset 4
Genes (806): ABT1, ACAP1, ACTA2, ACTB, ACTG1, ACTG2, ACTR10, ACTR3, ADAMTS1, ADGRE5, ADIRF, ADNP, ADRB2, ADSL, AGTRAP, AHNAK, AKAP13, AKIRIN1, AKIRIN2, ALG13, ALOX5AP, AMD1, ANAPC16, ANKRD28, ANP32A, ANXA1, ANXA6, APLP2, APMAP, APOBEC3G, APOBEC3H, APOD, APOE, APOLD1, AREG, ARF4, ARHGAP30, ARHGAP5, ARHGDIB, ARHGEF1, ARID1A, ARID5B, ARIH1, ARL4A, ARL4C, ARL5B, ARPC1B, ATF3, ATP1A1, ATP1B3, ATP2B1, ATP5F1E, ATP5MG, ATP5MK, ATP8A1, ATRAID, ATXN7L3B, AUTS2, B2M, B4GALT1, BAX, BBLN, BCAS2, BCL2L11, BCL3, BHLHE40, BIN1, BIRC3, BLOC1S6, BORCS5, BRD1, BTG1, BTG2, BTN3A2, BZW1, C11orf96, C12orf75, C16orf54, C6orf62, CA5B, CALD1, CALM1, CALM2, CASP4, CASP8, CAST, CAV1, CAVIN1, CAVIN3, CBX3, CCDC167, CCDC85B, CCL2, CCL3, CCL4, CCL4L2, CCL5, CCN1, CCN2, CCND2, CCND3, CCNH, CCNL2, CCT2, CD27, CD320, CD3D, CD3E, CD3G, CD44, CD46, CD48, CD52, CD55, CD59, CD6, CD7, CD8A, CDC14A, CDC37L1, CDC42SE1, CDC42SE2, CDK17, CDKN1A, CDKN1B, CDKN1C, CDV3, CEBPB, CEBPD, CEBPZ, CEMIP2, CFD, CFH, CHCHD10, CHD1, CHIC2, CHMP1B, CHMP2B, CHMP4A, CHRAC1, CHST12, CISD3, CISH, CKB, CKLF, CKS2, CLEC2B, CLIC1, CLIC3, CMTM3, CNN1, CNOT6L, COL1A2, COMMD6, COMMD8, COPS6, COPS9, COQ10B, COQ7, CORO1A, COTL1, COX5A, COX7A2L, CREBRF, CREM, CRIP1, CRIP2, CRYAB, CSK, CSKMT, CSRNP1, CSRP1, CST7, CTSC, CTSD, CXCR4, CYCS, CYSTM1, CYTIP, DAXX, DBF4, DCN, DCTN6, DDIT4, DDX21, DDX24, DDX27, DDX39B, DDX46, DENND2D, DENND4A, DES, DHX36, DNAJA1, DNAJB1, DNAJB6, DNAJB9, DNAJC3, DOCK8, DOK2, DPT, DRAM2, DSTN, DUSP1, DUSP2, DUSP4, DUSP5, DUSP6, DYNLL2, DYNLT1, ECRG4, EEF1D, EFHD2, EGR1, EIF1, EIF1AX, EIF1B, EIF2AK1, EIF3J, EIF3M, EIF4A1, EIF4A3, EIF5, ELF1, ELL2, ELOVL5, EMC3, EMD, EML4, EMP1, EPC1, ERAP2, ERGIC1, ERP29, ESYT2, ETF1, ETS1, EVI2B, EVL, EZR, FAM107B, FAM177A1, FBLN1, FBXO33, FBXO34, FBXW5, FCER1G, FHL1, FILIP1L, FLNA, FOS, FOSB, FOSL2, FOXP1, FTH1, FUS, G3BP2, GABARAPL1, GADD45B, GADD45G, GAPDH, GATA3, GIMAP4, GLIPR1, GLUD1, GMFG, GNB2, GNG2, GNPTAB, GOLGA4, GPANK1, GPATCH2, GPATCH2L, GPCPD1, GPR108, GPR183, GPR65, GPSM3, GSDMD, GSN, GSPT1, GTF2B, GTF3A, GTF3C6, GZMB, GZMH, GZMM, H1-10, H1-2, H1-3, H1-4, H2AC20, H2AX, H2AZ2, H2BC15, H3-3A, H3-3B, H4C3, HBA2, HBB, HBP1, HCST, HECA, HECTD1, HERPUD2, HEXIM1, HIPK1, HLA-B, HLA-DMB, HLA-DPA1, HLA-DQA1, HLA-DQA2, HLA-DRB1, HNRNPA2B1, HNRNPD, HOPX, HSP90AB1, HSPA2, HSPA5, HSPA8, HSPD1, HSPE1, HSPH1, ICAM2, ICE2, ICOS, ID2, IDI1, IDS, IER2, IER5L, IFFO2, IFITM1, IFITM2, IFNG, IFNGR1, IFT25, IGFBP4, IGFBP6, IGFBP7, IK, IL10RA, IL16, IL27RA, IL2RB, IL32, IL7R, INSIG1, INTS6, IRF1, IRF3, ISCA1, ISG20, ITGA4, ITGB1, ITGB2, ITK, ITM2A, ITM2C, IVNS1ABP, JAML, JMJD1C, JMY, JPT1, JUN, JUNB, JUND, KAT6A, KDM6B, KIF5B, KLF2, KLF3, KLF4, KLF6, KLRB1, KLRD1, KMT2B, KMT2E, KPNA2, KRT10, LAPTM4A, LAPTM5, LAX1, LBH, LCK, LCP2, LDHA, LDLR, LEPROTL1, LITAF, LMNA, LMO4, LMOD1, LPIN2, LPP, LRRFIP1, LSM2, LTB, LTBP4, LUC7L3, LUM, LY6E, LYAR, MAF, MAFF, MAGOHB, MAP3K2, MAP3K8, MAPK1IP1L, MAPRE1, MAPRE2, MATK, MBNL1, MCL1, MCRIP1, MCUB, MED21, MED4, METRNL, MFAP4, MGAT4A, MGP, MICOS10, MOB4, MORF4L1, MORF4L2, MPDU1, MPZL3, MRFAP1, MRPL27, MRPL47, MRPS34, MT-ATP6, MT-CO2, MT-CO3, MT-CYB, MT-ND1, MT-ND2, MT-ND3, MT-ND4, MT-ND4L, MT-ND5, MT2A, MTO1, MTPN, MTRFR, MXI1, MYADM, MYH11, MYL12A, MYL6, MYL9, MYLIP, MYLK, MYO1F, N4BP1, NAA50, NABP1, NAMPT, NCOA2, NCOR2, NDEL1, NDUFA13, NDUFA6, NDUFA9, NDUFAB1, NDUFB1, NDUFS5, NELFCD, NEXN, NFE2L2, NFKB1, NFKBIA, NFKBIB, NFKBIZ, NHERF1, NR3C1, NR4A2, NR4A3, NSMCE3, NUBP2, NUDT4, NXF1, NXT1, ODC1, OGT, OSBPL8, OTUB1, P2RY10, PABPC1, PAF1, PALLD, PCSK7, PDCD4, PDCL3, PDE4B, PDE4D, PDE7A, PDLIM2, PDZD8, PER1, PFKFB3, PGRMC2, PHLDA1, PIK3R1, PIM1, PIM3, PITHD1, PITPNB, PKM, PLAC8, PLCG2, PLEKHA3, PLEKHJ1, PLEKHO1, PLIN2, PLN, PNPLA8, PNRC1, PNRC2, POLR1F, POLR2E, POLR2G, POLR2I, POLR2K, PPIL4, PPP1CA, PPP1CB, PPP1R10, PPP1R12B, PPP1R14A, PPP1R15A, PPP1R18, PPP1R2, PPP2CA, PPP2R5C, PRDM2, PRKAR1A, PRKAR2A, PRP4K, PRXL2C, PSMA2, PSMB3, PSMB9, PTGDR, PTGDS, PTGER4, PTMA, PTP4A1, PTP4A2, PTPN22, PTPN6, PTPN7, PURB, PYCARD, RAB11FIP1, RAB21, RAB29, RAB6A, RAB8B, RAB9A, RAC2, RACK1, RALGAPA1, RALGDS, RANBP2, RAP2B, RARA, RASAL3, RASD1, RASGEF1B, RASSF1, RBCK1, RBM23, RBM38, RBM8A, RCAN3, REL, RELB, RGCC, RGS1, RGS19, RGS2, RGS5, RHOF, RHOH, RILPL2, RNASEH2A, RNF115, RNF125, RNF139, RNF149, RNF166, RNF168, RNF187, RNF19A, RNF7, RNH1, RNMT, ROCK1, RORA, RPL13A, RPL17, RPL22L1, RPL26, RPL27A, RPL31, RPL34, RPL36A, RPL37, RPL37A, RPL39, RPL41, RPL7L1, RPLP0, RPP38, RPS10, RPS15A, RPS17, RPS19, RPS20, RPS21, RPS26, RPS27, RPS27L, RPS28, RPS8, RSBN1, RSL24D1, RSRC2, RSRP1, RUNX1, RYBP, S100A10, S100A11, S100A13, S100A4, S100A6, SAMD1, SAMSN1, SARAF, SAT1, SBDS, SC5D, SDCBP, SDE2, SELENOK, SELENOM, SELPLG, SERBP1, SERINC1, SERPINB9, SERPINF1, SERTAD1, SF3A1, SH3BP1, SIAH2, SIK3, SIT1, SKAP1, SKIL, SLA, SLA2, SLC20A1, SLC2A3, SLC2A4RG, SLC38A1, SLC38A2, SLC7A5, SLCO3A1, SLF1, SMAP2, SMARCA5, SNU13, SNX17, SOCS3, SOD2, SPARCL1, SPCS2, SPNS3, SPOCK2, SPTY2D1, SQSTM1, SRGN, SRSF5, SRSF7, SS18L2, SSBP1, SSBP4, SSR1, SSR2, SSR3, STAT4, STAU1, STK17B, STK4, SUB1, SUN2, SUPT5H, SYAP1, SYF2, SYNM, SYNPO2, SYNRG, SYTL1, SYTL3, TACC1, TAF12, TAGAP, TAGLN, TAGLN2, TAP1, TBC1D10C, TENT5C, TERF2IP, TEX264, TGFB1, TGIF1, THAP11, TIGIT, TIMM10, TIPARP, TMA7, TMED3, TMEM123, TMEM222, TMEM230, TMEM256, TMEM258, TMEM43, TMEM50B, TMF1, TNF, TNFAIP3, TNFRSF1B, TNFSF9, TOP1, TOPORS, TOX4, TP53BP2, TPI1, TPM1, TPM2, TPM4, TRAF3IP3, TRAT1, TRIM69, TRMT10C, TSC22D2, TSC22D3, TSC22D4, TSPYL1, TSPYL2, TUBA1A, TUBA1B, TUBA4A, TUBB, TUBB4B, TWF2, TXNDC17, TXNIP, TYMP, TYROBP, UBB, UBC, UBE2A, UBE2B, UBE2D1, UBE2H, UBE2L6, UPF3A, UPP1, UQCR11, UQCRFS1, USP36, VAMP2, VASP, VCL, VDAC1, VIM, VMA22, VPS37B, WAS, WASF2, WBP11, WDR33, WDR74, WHR1, XCL1, XCL2, YBX1, YIPF5, YME1L1, YPEL5, YWHAE, YWHAH, YWHAZ, ZBTB7A, ZEB2, ZFP36, ZFP36L1, ZFP36L2, ZNF267, ZNF331, ZNF622, ZYX

Column: 41467_2022_31950_MOESM7_ESM.xlsx-T_non-DM_DEGs-Unnamed_0; 41467_2022_31950_MOESM8_ESM.xlsx-T_non-DM_DEGs-Unnamed_0
Caption: Supplementary Dataset 4
Genes (557): AAK1, ABT1, ACAP1, ACTA2, ACTG2, ADAM10, ADGRE5, ADIRF, ADNP, ADRB2, AKAP13, AKIRIN2, ALOX5AP, ANKRD11, ANKRD12, ANKRD28, ANKRD36C, ANKRD49, ANXA1, ANXA5, APOBEC3G, APOD, APOL6, ARAP2, AREG, ARHGAP10, ARHGAP9, ARID4B, ARID5B, ARL14EP, ARL4C, ARL6IP5, ARPC3, ARPC4, ASH1L, ASXL2, ATF4, ATP2B1, ATP5F1E, ATP5MK, ATP6V0E1, ATRX, BAX, BBLN, BCL2, BCL2L11, BCLAF1, BDP1, BORCS5, BPTF, BRD1, BRD10, BRD2, BRD7, BRD9, BRK1, BST2, BTG2, C11orf96, C12orf75, C16orf54, C1orf162, C1orf56, C5orf24, C6orf62, CA5B, CALD1, CANX, CAPG, CAPZA1, CARD19, CASP8, CAST, CBLB, CBX4, CCDC107, CCDC85B, CCDC88C, CCL3, CCL4, CCL4L2, CCN1, CCSER2, CD151, CD2, CD46, CD52, CD63, CD84, CD8A, CD8B, CD96, CDK2AP2, CDKN1C, CDKN2D, CEBPD, CEBPZ, CELF2, CENPC, CFAP20, CFD, CFH, CFLAR, CHD6, CHURC1, CIAO2B, CLEC2B, CLIC1, CNN1, CNOT6L, COL1A2, COPS6, COQ7, CORO1B, COX5A, COX7B, COX8A, COXFA4, CREBRF, CRIP2, CRTAM, CRYAB, CSKMT, CSNK1G3, CSRP1, CST3, CWF19L2, CXCR3, CXCR4, CXCR6, CYTIP, DAD1, DBI, DCN, DCTN3, DDB1, DDIT4, DDX17, DDX21, DDX3X, DDX5, DDX6, DNAJA1, DNAJB1, DNAJC1, DOK2, DPT, DSTN, DTHD1, DUSP1, DUSP4, DUSP6, DYNLL1, DYNLT1, EIF2AK2, EIF4A1, EIF5B, ELF1, EML4, EMP3, ENY2, EPC1, ERAP2, ERC1, ERICH1, ESCO1, ETS1, EXOC7, EZR, FAM111A, FAM162A, FBLN1, FCGRT, FHL1, FIS1, FOS, FOSB, FOXN2, FOXN3, FOXP1, FRG1, FRZB, FTH1, FTL, FUS, FYB1, GADD45B, GADD45G, GAPDH, GATA3, GBP2, GBP5, GCC2, GFI1, GIMAP1, GIMAP4, GIMAP7, GLCCI1, GLIPR1, GNB5, GNLY, GNPTAB, GOLGA4, GOLGA8B, GOLGB1, GPATCH2L, GPR171, GPR183, GPRIN3, GSN, GTF2B, GTF2I, GTPBP1, GZMB, GZMK, H1-10, H1-2, H1-3, H1-4, H2AX, H2AZ1, H2BC15, HBA2, HBB, HCST, HERC2, HEXIM1, HIPK1, HLA-A, HLA-B, HLA-C, HLA-DQA2, HLA-DRB1, HMGB1, HNRNPDL, HOPX, HSPA2, ID2, IER2, IER3, IER5, IER5L, IFI27L2, IFI44L, IFI6, IFITM1, IFNG, IFNGR1, IFRD1, IGFBP4, IGFBP6, IGFBP7, IK, IKZF1, IKZF3, IL10RA, IL18R1, IL7R, ILF3, INPP4B, INTS6, IPCEF1, IQGAP1, IRF2, ISG15, ISG20L2, ITGA4, ITK, ITM2A, ITM2C, ITSN2, JAML, JMJD1C, JMJD6, JOSD1, JPT1, JUN, JUNB, KDM6B, KIF5B, KLF6, KLF9, KLRB1, KLRG1, KMT2E, KTN1, LBR, LDHA, LGALS1, LGALS3, LMNA, LPIN2, LSM3, LTB, LTBP4, LY9, LYAR, MAF, MAN1A2, MAP4, MAP4K4, MARCKSL1, MBNL1, MCL1, MDFIC, MDM4, MED29, MFAP4, MGP, MIDN, MKNK2, MPDU1, MPHOSPH8, MRPL41, MRPL51, MRPS18B, MS4A1, MT-ATP6, MT-CO2, MT-CO3, MT-CYB, MT-ND1, MT-ND2, MT-ND3, MT-ND4, MT-ND4L, MT-ND5, MT1E, MT1X, MT2A, MVP, MX1, MYADM, MYCBP2, MYH11, MYL12A, MYL9, MYLK, MYO1G, MZT2B, N4BP2, N4BP2L2, NAA38, NABP1, NAP1L4, NCOR1, NDUFA12, NEDD8, NEU1, NIN, NKTR, NPIPB5, NR4A1, NR4A2, NSRP1, NUBP2, NUCLEOLIN, NXF1, OCIAD2, ODC1, ODF2L, OFD1, OGT, OTUB1, OXNAD1, PARP14, PARVG, PCM1, PDLIM2, PHIP, PHPT1, PIK3IP1, PIK3R1, PIM3, PLN, PLP2, POLR2A, POLR2J3, PPDPF, PPP1R10, PPP1R2, PPP1R35, PPP2R5C, PRDM1, PRF1, PRKAG2, PRMT2, PRMT9, PRP4K, PRPF38B, PRRC2C, PSMA7, PSMB3, PTGDS, PTGER4, PTPRC, PYCARD, PYHIN1, R3HDM2, RAB11FIP1, RALBP1, RASD1, RBIS, RBL2, RBM23, RBM38, RBM39, RCSD1, REL, RERGL, RESF1, RFC1, RGCC, RGS1, RGS10, RGS5, RHOF, RILPL2, RNASEH2A, RNF19A, RNF213, RNMT, RO60, ROCK1, RPAP2, RPL13A, RPL14, RPS19, RPS20, RPS26, RPS27L, RSBN1, RSRC2, RSRP1, RTN3, RUNX3, S100A10, S100A13, S100A4, S100A6, SAMD9, SAMD9L, SAMHD1, SAP18, SAR1A, SARAF, SAT1, SBDS, SCML4, SELENOW, SERTAD1, SESN1, SET, SH3BGRL3, SIRAL2, SLA, SLAMF6, SLC20A1, SLC25A3, SLC2A3, SLC38A1, SLC38A2, SLC39A10, SLFN12L, SLFN5, SLK, SMCHD1, SMDT1, SMG6, SP100, SPARCL1, SPTY2D1, SRGN, SRRM1, SRSF2, SRSF3, SRSF7, STAG2, STAT1, STK4, STMN1, STRAP, SYF2, SYNE2, SYTL3, TAGAP, TAGLN, TAOK3, TARS3, TBC1D10C, TBC1D4, TERF2IP, TGFBR2, TGOLN2, THEMIS, TIMP1, TIMP2, TIPARP, TM9SF2, TMBIM6, TMED4, TMEM123, TMEM14C, TMSB10, TMSB4X, TNF, TNFAIP3, TNFSF10, TOB1, TOX4, TPM1, TPM2, TRAF3IP3, TRAT1, TRIM22, TRIM56, TRIM69, TRMT10C, TSC22D1, TSC22D3, TSPYL1, TUBA1B, TUBA1C, TUBA4A, TUBB, TUBB2A, TUBB4B, TUT7, TXNIP, UBALD2, UBE2S, UBL5, UBQLN2, UCP2, UTP3, UTRN, VSIR, WDR74, WHR1, XAF1, YME1L1, YTHDC1, ZBED11, ZBTB20, ZBTB38, ZC3H13, ZEB2, ZFC3H1, ZFP36, ZFP36L1, ZMAT2, ZNF331, ZNF33A, ZNF37A, ZNF644, ZNF91, ZRANB2

Column: 41467_2022_31950_MOESM15_ESM.xlsx-VSMC_non-DM_DEGs-Unnamed_0
Caption: in CCSMC between normal male and ED patients according to the DEGs (Supplementary Data **12**)  Supplementary Dataset 12
Genes (356): ABI3BP, ACAN, ACTA2, ACTG2, ACTN1, ADGRA2, AHI1, AIF1L, AKAP13, ALDH2, ANGPT1, ANKRD12, ANXA4, AOC3, APOD, APOE, APP, AQP1, ARGLU1, ARHGDIB, ARID5B, ARL6IP4, ASPH, ATP6AP2, ATPAF1, AVPR1A, B2M, BBX, BCL6, BEX3, BST2, BTG1, C12orf57, C12orf75, C1QTNF1, CALD1, CALU, CASQ2, CCDC3, CCDC71L, CCN1, CCN2, CCND2, CCNL1, CCPG1, CD151, CD81, CDC37L1, CEBPD, CFD, CFH, CFL2, CHCHD2, CITED2, CLIC4, CLTB, CLU, CNN1, COL18A1, COL21A1, COL4A1, COL4A2, COL4A6, COL6A2, COMT, COPRS, COX4I2, COXFA4L2, CPAMD8, CPE, CPM, CPQ, CRELD1, CRLF1, CRYAB, CSAD, CSNK1A1, CSRP1, CSRP2, CTSD, CYTIP, DCN, DDIT4, DEMA1, DEPP1, DES, DHRS7, DKK3, DPT, DST, DSTN, DYNLT1, ECRG4, EDIL3, EEF1B2, EEF1D, EFEMP2, EGR1, EMILIN1, EMP2, ENTPD1, FABP3, FAM107B, FAU, FBLN1, FBXL3, FBXO32, FDFT1, FHL1, FHL2, FHL5, FIBIN, FILIP1L, FLNA, FLNC, FN1, FOS, FOSB, FOXC2, FOXF2, FOXP1, FRMD4B, FRZB, FSTL1, FTL, FUS, FXR1, GABARAPL1, GADD45A, GADD45B, GADD45G, GLIPR1, GLUL, GLYR1, GOLGA8B, GPX3, GRN, GSTK1, GUCY1A1, GUCY1B1, GYPC, HBA2, HBB, HES1, HES4, HEXIM1, HLA-A, HLA-B, HLA-C, HLA-DRA, HLA-F, HNRNPAB, HSPA5, HSPA8, HSPB1, HSPB6, HSPG2, HTRA1, ID3, IER2, IER5, IER5L, IFI16, IGFBP2, IGFBP5, IGFBP6, IGFBP7, IGSF8, ISCU, ISYNA1, ITGB1, ITM2B, JUN, JUNB, JUND, KANK1, KAZN, KCNA5, KCNAB1, KCNMB1, KLF2, KLF6, LBH, LDOC1, LEPROT, LGALS3BP, LGI4, LPP, LRRC17, LRRFIP2, LTBP3, LUZP1, LY6E, MAFB, MFAP4, MFGE8, MGLL, MGP, MINDY2, MMP24OS, MRAP2, MRPS6, MT1A, MT1E, MT1M, MT1X, MT2A, MYL11, MYL9, MYLK, MYOC, MYOZ1, NACA, NCAM1, NEXN, NFKBIA, NFKBIZ, NINJ1, NKTR, NLRP1, NME4, NOP53, NOTCH3, NPNT, NPTN, NR2F2, NRGN, NT5DC2, NTN4, NUCB1, OLFML3, OSTN, PALLD, PAM, PCBP2, PCP4, PCSK7, PDGFA, PDIA3, PDK4, PDLIM3, PDLIM7, PFDN5, PGAM2, PGF, PHIP, PHLDA2, PIK3R1, PINK1, PKM, PLN, PLPP1, PLPP3, POLR2J3, PPDPF, PPIC, PPP1R14A, PPP1R15A, PPP2R1A, PPP2R2B, PRKAR2B, PRUNE2, PSAP, PSMD9, PTGDS, PTMA, PTN, PTP4A3, RAB31, RALY, RARRES2, RBM3, RERG, RERGL, RGCC, RGS5, RGS7BP, RHEB, RHOB, RNASEH2C, RPSA, RRAD, RRAGA, RSU1, RTN1, RTN4, S100A11, S100A4, S100A6, SARAF, SCARA3, SDHC, SERPING1, SESN3, SESTD1, SF1, SIRAL2, SLC22A3, SLC38A1, SLC38A2, SLC4A7, SLC7A2, SLIT3, SLMAP, SLX9, SMTN, SNRPB, SNRPN, SOD3, SORBS2, SOST, SPARCL1, SRRM2, SRSF5, SRSF7, ST6GALNAC6, STARD4, SULF1, SVIL, TACC1, TBX3, TGM2, THSD4, TIMP1, TIMP2, TINAGL1, TIPARP, TM2D1, TMEM47, TMEM59L, TNC, TOMM7, TPD52L1, TPM2, TPPP3, TPT1, TRDN, TSC22D1, TSC22D3, TSPAN7, TTC17, TUBA1A, TULP4, UBE2B, UQCRFS1, UTRN, VASP, VIM, WFDC2, WSB1, YPEL3, YWHAZ, ZBTB16, ZEB2, ZFAND5, ZFP36
